Gene lists read by software from the paper's tables and supplementary files (Rummagene). Names were converted to human gene symbols, whatever the organism studied; row order is not kept.

Genes (1104): GSR, WNK1, UBA2, ABCE1, RARS1, SNX2, CCDC88A, RTRAF, GLUL, CFL1, HMOX2, KIF9, USP14, TRIM36, DNM2, LRRC59, HSP90AB1, UBE2L3, ALDOA, DUT, BAG6, LDHC, H2BC1, CARS1, ACAT1, RPS19, HACD3, PRXL2A, HNRNPLL, TPT1, ALLC, HNRNPA2B1, SSH2, PCM1, MYL6B, PRDX5, ALDH1A2, MYL4, ATP6V1G1, SRRT, FAF2, SDHA, PTBP2, SPTAN1, PHGDH, TDRD6, IQUB, HDGFL1, SPA17, WBP2, MLEC, EIF5, PRSS50, DAZL, PLA2G6, IGK, GSN, ATP5F1C, CUL4B, DIABLO, STRAP, ATXN10, LRRFIP2, PMM2, PGK2, KIAA1210, SARS1, ACTR2, WDR77, RANBP1, RPS26, TKTL2, GET3, HOOK1, AKAP14, PDE1C, SAE1, ACAA2, ATP1A1, NDUFS3, ACADVL, HNRNPD, EIF3C, CLIC1, DYNLRB2, CTTN, UGT1A7, MCM7, ACTRT3, RPS15A, SRSF3, GPD2, DYNC2H1, LASP1, CFAP20, COPS6, SPACA1, VAT1, ARPC1A, PPP3CC, TTC21A, PAIP1, STT3A, TPGS1, SCP2, TCP1, LRPAP1, DDX1, CUL1, TRAFD1, LMNB1, ACTC1, ETF1, THOP1, HNRNPL, MDH2, SNRNP200, CRELD2, TMX4, VCL, CAB39, PCNA, CYP11A1, GMPS, HDGF, AKAP12, EEF1D, YTHDC2, HYOU1, PRSS3, ACADS, SUCLG2, IRGC, MYO7A, NAPA, BBS4, PHYHIPL, MAPRE3, VDAC2, PLBD1, PTGES3, PGM1, PTPA, UGGT1, PRDX3, IFT140, ETFB, TKFC, PSMD12, EEF1G, RPL6, TIPRL, RPL27A, ELAVL1, MTX1, EEF1A1, AXDND1, RPL19, PRPF8, ACYP1, TTC21B, GK2, H1-6, PSMC6, GALK1, IFT122, WDR35, CCT7, SUGT1, AARS1, CFL2, FABP9, ALDH1A1, ADSL, RPL4, TBL2, ARIH1, NASP, MYH10, BSPRY, TMED7, IQGAP1, METAP2, DDX4, DNAAF2, VAMP3, STX12, AKAP3, PSMC1, RPS8, AAMP, RBBP4, EEF1B2, HMGB2, ERP44, DDX17, VPS13A, TSN, GLRX3, GMFB, COX4I1, HSPA1L, CNOT1, BPNT1, MEIOC, TKT, IDH1, ACRBP, RPS11, SBNO1, HSPD1, LRRC23, RPL28, XPO1, ECI2, HNRNPU, NPEPPS, SCAMP1, SCRN2, VPS26A, APOA1, SDHB, DYNC1I2, YBX1, CFAP61, GSTM2, HK1, UBR4, NACA, LRPPRC, DHX15, ADSS2, TDRD7, LRRC46, SPATA20, FKBP15, COX6B2, HDAC1, AP1B1, PGP, CSHL1, TOMM34, ANXA2, PSMA5, PLAA, HNRNPAB, RDH11, HSPA9, PRKCSH, HSPA5, GKAP1, RAI14, SHCBP1L, PTMA, ACE, IMPA1, FLNA, ACOT7, PYGB, SETX, CKAP5, KPNA2, ADK, TXNRD3, COPS7A, GLOD4, MPRIP, MYO5A, PSMB4, VDAC1, EFCAB5, BBS7, CYB5R3, TWF1, HSPA2, ILF3, CAPZA2, NIT2, PPM1B, PCNT, SCCPDH, DDX25, ME2, TXNDC2, KLHL10, ACP1, RNF17, AKR7A2, TLN1, RPS24, CLPTM1L, MYO5B, AP1M1, EHD1, DPYSL2, PSMC2, PSMA2, HK2, ACTR3, TNS1, ANP32B, SPCS2, MYBBP1A, HSD17B8, RPN2, UBXN11, ACTL6A, PPID, EIF4G1, UFL1, RBMXL2, SPCS3, SLMAP, ATP5F1B, CYB5A, UCHL1, TXNL1, ISYNA1, PDHB, SSB, SNRPF, ACTR1A, DPP3, TXNDC5, PGK1, BBS2, MYEF2, MTCH2, CAT, MANF, CUL9, PSMD7, CUL5, HDLBP, PHB1, ETFDH, EIF2S2, CAP1, HNRNPF, ACOT9, PPP5C, PFKP, PDAP1, HSP90AA1, ASPSCR1, ECH1, EIF3F, PEBP1, SSNA1, GOT1, HMGCS2, PPP2CA, TUFM, PDIA5, CCDC39, CRABP1, NPLOC4, PRKACA, DDOST, NAXE, UBR5, RAB5C, AK7, PRKAR2A, CDKN2AIP, IDH3A, PPP1CC, TEKT4, ANKRD36, DPEP3, UBE2K, ALAD, RPL37A, APOA4, PRDX1, IFT172, HSD17B10, PRMT5, TSLIG3B, TDRD9, DCTN1, CCDC13, MYL6, RPS7, LRCH3, LSM12, TSKS, CABS1, RPL30, FAHD2A, NAP1L1, DYNC1LI2, RPS13, RNLS, CFAP251, LYPD4, RPS16, ALB, CCT6B, GSTP1, PGRMC2, ALDH9A1, EIF3D, PDCD4, FLII, SPTBN1, EDC4, ALDH2, IQCN, NDUFS1, SNAPIN, FARSA, EIF1, CTSB, PREP, TMOD1, BBS5, AP2B1, SNX27, FUBP1, SLC2A3, NIT1, FARSB, LANCL2, RAB1A, CAPZA1, TULP2, PCCA, RACK1, KCTD19, KNG1, PRPSAP1, PDXDC1, ALDH6A1, SPATA24, EEF2, PAFAH1B2, SLC44A2, IPO5, CSE1L, PGAM2, RAB14, PDIA4, RPL7, FBXO30, STMN1, ERLIN2, WDR1, GFUS, UQCRC2, EIF3E, CDC42, GORASP2, SIRT2, KRT2, ACTG1, RPSA, MAP4, HNRNPH1, AK2, DNAJB11, RDX, FKBP4, VPS35, MYO1D, PSMC5, YWHAE, RPL35, EIF3A, CEP72, AFG2A, PCBP2, SMCP, UGGT2, RPL32, HADHB, TRIM21, RNPEP, MEIG1, AK8, IVD, CCT6A, GPS1, ATP1A4, NEDD8, STIM1, HAUS4, IMMT, RPL3, RAB2A, SLC25A3, CBR1, ARPC2, PRKRA, RPS2, PASK, CS, TALDO1, CFAP36, CDK5, TMOD3, DNPEP, NEK1, RTCA, PRDX2, AIFM1, RPL5, SRP9, HSP90B1, ASRGL1, PSMB6, EIF4A1, HERC4, ACTL7B, PDILT, ART3, SARNP, SPESP1, AKR1A1, GPD1, PTGR1, MDH1, OTUB1, PPP4R2, YWHAQ, LRRC34, GPI, GAPDHS, ACADL, DDB1, TST, TMED9, RUVBL2, NUDC, SUCLG1, ENTHD1, GDI1, PPIB, CORO1B, VIM, IPO7, UQCRC1, COPS2, RUVBL1, SEPTIN14, MYO1C, PSMD5, WDR54, SPAG1, TBC1D15, GSTM5, AK9, ANKRD13A, VARS1, OTUB2, STIP1, DNAH1, HSPA8, COPS3, CCT4, PABPC1, ARPC5, SIRAL1, YWHAH, CRAT, EIF4A2, AHCY, USP5, RNH1, ARL6, COPB1, RAB22A, SSX2IP, NT5E, SUCLA2, ERP29, ATXN2, PSMD6, SLC3A2, LUC7L2, EPS15, CCDC40, NSFL1C, RPS6, MYH11, DNAJC13, CYC1, YKT6, GCLM, ME1, SLC25A4, DDX5, EIF3J, ACTN4, IPO4, CEP131, RPL17, USP7, DDX39B, GSTA2, SRPRB, NAE1, DCPH1, EPB41L3, RPL11, TUBB, DLAT, RPL10A, TPP2, AHSG, CRYBG3, COPG2, RANBP3, ACR, PPP1R7, UPF1, PA2G4, DNAJB13, CCT2, COPS4, MSTO1, CYRIB, SEC31A, USO1, SH3GLB1, HNRNPM, GSTA4, STT3B, CYP17A1, GNB1, PDCD6IP, SEPTIN7, ARPC3, PLEC, VAPA, CLMN, LZTFL1, IARS2, VBP1, PIWIL2, COPA, EIF3B, AHSA1, RPS12, DCTN2, PPA1, ATP5MK, ACADM, HIBADH, UBE2V1, PRKAR1A, ETFA, PRPF19, NAGK, YWHAZ, COPS8, UBE4A, IDH2, DDX20, GNPDA1, LDHA, PSMB3, TUSC3, AHNAK, CFAP91, DSTN, PDCD5, CDC37, MAT2A, ECHS1, PPIA, MPC2, IDH3B, PIWIL1, SRSF1, KRT5, SLC16A1, ADD1, DNAJC7, YBX2, EIF3L, DAZAP1, DPYSL3, RPL24, PPT1, TUBB4B, RPS10, FKBP6, PSMA4, PSMA3, API5, AP2A1, HMGB1, ATP5ME, SEC23A, ARPC4, EIF4A3, STK39, ADH1A, LYAR, RAP1B, FASN, PDIA6, PBK, PSMA1, NARS1, BASP1, VDAC3, RPL21, GAPDH, SEC22B, TCP11, ALDH7A1, ARL3, BHMT, PGD, HNRNPUL1, DYNC2I1, ERO1B, PFKM, PSMD13, BSG, SPR, NDUFA5, LYPLA1, TCN1, RPS9, RPL13, TDRKH, RAB11B, RPS3A, HDAC6, EIF4E, NUP93, KRT10, PRDX4, HUWE1, LAP3, CIRBP, LDHAL6B, COPB2, RAE1, USP9X, PPP2R2A, CCIN, CORO1C, SELENBP1, EPRS1, SPATA21, DNM1L, LDHB, SQOR, KHSRP, ASNS, BAG2, PPP1R12A, THUMPD1, MYO6, SOD2, ACOX3, EIF2S1, MAPK3, CCT5, FDXR, RBM44, RTCB, KIF5B, SFXN3, MARK2, CSRP1, RSPH1, MAP1B, PFAS, ATXN2L, DNAJB6, RPL38, CBY2, CATIP, GPX4, PLIN3, DNAJB1, RPL13A, ACLY, NUDT3, UGP2, DDT, STX11, TPM1, CIAO3, SLC25A31, CTPS1, DOCK7, HADHA, CALD1, PFN2, COXFA4, AK1, SND1, ST13, SPATA33, ATIC, LARP7, PGRMC1, ARHGDIA, UBA1, PRMT1, SCYL2, PKM, MYH9, SNRPD2, MARCKS, ITPA, GOT2, GCN1, RCN2, CEP85, AKR1B1, HADH, DLST, CKB, BLVRB, CNDP2, ACSL6, PDHA2, DDAH1, PSMC3, RPL18, TRIM28, RCC2, DDX6, RPS25, MYH14, CANX, VCPIP1, DYNC1H1, SNU13, EIF3M, BUB3, PSIP1, HAGH, PCMT1, RPS3, MYO18A, TM9SF2, ATP2B4, MYO1B, PARP1, DDHD1, RPS23, TPM2, TAX1BP1, UBA3, SEPTIN2, RAB18, ARF3, KARS1, FYN, TTR, SFPQ, ALDH1B1, RPS14, H4C14, PAFAH1B1, TUBB3, FXR1, UQCRB, TMOD2, SLC25A5, UCHL3, TUBA1A, DLD, EIF3I, GANAB, EPHX1, GART, NAP1L4, PIBF1, PGAM1, RPLP0, RPL18A, HPX, PSMD2, ENO1, TBC1D31, PSMD3, YWHAB, DHX9, LACTB, MTHFD1, TARDBP, GSTM1, HSD3B1, BTAF1, CIAPIN1, DR1, SGTA, TBCB, CCT3, ROPN1L, SLC7A5, ACAD8, BBS9, C3, LRRC47, MYL9, MPI, HSD17B4, DDX39A, PSMC4, ASS1, FH, CNBP, ARPC1B, RAB7A, EPB41L2, CCP110, CTSD, IFT43, TOM1, ARCN1, LANCL1, WDR12, DNAJC3, DARS1, STK31, PSAT1, PSMD11, VCP, HSPA4, RSPH9, HSPE1, BBS1, CYB5B, CAND1, LMNA, GDI2, EIF5B, SNRPD3, NUCLEOLIN, CKAP4, ADH5, CAD, DNAJA1, ZPBP, ABCF1, CZIB, EXOC4, SF3B3, FBP1, ANXA5, KRT1, ODF2, SNX1, LY6K, NRDC, PSMD1, RPL12, PCBP1, ELOC, RPS27L, RPN1, TOMM70, PSMB2, RPL22, SLC25A11, SHMT1, ABAT, APEX1, MDH1B, HNRNPC, DYNLL2, LRRD1, SET, UBE2M, ABCD3, ADAM2, RRBP1, PPP2R1A, CCT8, LGALS1, PPP6C, CLU, PSPC1, DNAH17, PSMG1, MAPRE1, TAGLN, CYCS, RAB10, DYNC2I2, PGM3, PSMA7, BCAT2, SEC23IP, PHPT1, DNAJA2, CACYBP, RPS5, STOM, CALR, HPRT1, TPM4, CPT2, XPNPEP1, EIF6, USP47, IQGAP2, WDR62, RPS27A, BAG5, PFN1, GNAI2, CTNND1, ATP5PO, MAEL, TMPRSS12, DNAJA4, TF, LRRC49, TMED4, SPACA9, UBE2N, AKAP4, RPL14, QDPR, LAMP1, DNAAF1, TMED10, EIF4G3, TEX101, MESD, PSMD4, CARHSP1, GGCT, PRSS37, CAPZB, RPL15, DNAH8, RPLP2, CLGN, FHL1, TNPO1, PSMB5, PDIA3, PARK7, TOLLIP, EIF5A, ATP2A2, SORD, ODAD2, LTA4H, SRP19, ATP5PD, FABP3, ATP5F1A, VAPB, P4HB, PFKFB3, ATP6V1B2, ALDH1L1, NMT2, HSPA4L, MYL12B, ACO2, RBM14, ACSBG1, TRAP1, PSME3, RPL23A, GAMT, UCHL5, LONP1, ADD3, PDCL2, MOV10, WDR19, ATP5MG, GLIPR2, CCAR2, IZUMO4, EFHD2, YBX3, LMAN2, ODF1, KPNB1, ILF2, PSMA6, PPM1G, RPL7A, RPL27, CSNK2A2, TESMIN, UBA6, PHB2, MATR3, FKBP1A, TPI1, MIF, HNRNPK, RAN, HARS1, MYL12A, MAP7, PRDX6
Column: 41467_2025_63705_MOESM4_ESM.xlsx-Supplementary_Data_1-Unnamed_1

Genes (161): CRAT, ACOT9, HK1, CS, SRSF1, KRT1, MCCC1, CFAP91, ATP5F1C, ALDH6A1, RPL24, LUC7L2, HSPD1, H1-4, H2BC1, LANCL1, CFAP251, MT-CO2, QRICH2, SDHA, H1-1, REEP6, CCDC136, RPL28, FABP9, KRT10, AMT, ACACA, MTPN, ETFA, NDUFS1, ACAT1, RPL17, SLC2A3, KRT75, HSPA1L, VDAC3, UQCRC1, ALDOA, RPL7, SCCPDH, H1-0, RPS27A, KRT16, RPS23, KRT14, PRM2, VCP, RPL35, LARP7, TUBB4B, JUP, RPL19, RPS24, SUCLA2, EFCAB5, KRT17, CYLC2, LDHA, IQCN, RPL8, RPL22, LDHD, SRSF4, SRRM1, PDHB, SPACDR, PDIA4, UQCRC2, MTHFD1L, GK2, SRSF7, TUFM, PPP1CC, PDHA2, PDHA1, NDUFS8, RPL29, ODF2, PCCB, PRSS1, RPS25, COIL, DSP, HADHB, RPL23A, H2AB1, TEKTL1, ATP1A4, ALDH2, GSTM5, TFAM, GARIN3, RPL34, SUCLG2, RPL4, AKAP4, VDAC2, PDIA3, ENO1, ATP5F1B, PCCA, KRT2, OGDH, ODF1, HSPA9, RPL6, PEBP1, AKAP14, RPL7A, RPL27A, THNSL1, PKM, PRODH, RPL36, SLC25A31, RPS8, SMCP, LYAR, SUCLG1, LUC7L3, ATP5PO, RPL13, LDHAL6B, KRT76, KRT6A, KRT5, SPMAP2L, DLAT, ANXA2, GPX4, H1-7, GPD2, RPL18, HSPA5, ACO2, PGAM2, MDK, SDHB, H4C14, ATP5F1A, COX5B, CIMIP2A, SPACA1, SQOR, RPL32, DRC11L, RPL27, H1-5, RPL26, H1-3, RGS22, RPL14, CYLC1, RPS6, CISD1, SHMT2, PGK2, HADHA, LDHC, DRC10
Column: 41467_2025_63705_MOESM6_ESM.xlsx-Supplementary_Data_3-Unnamed_1

Genes (5): LRRC23, RGS22, CFAP251, ACTB, EFCAB5
Column: 41467_2025_63705_MOESM11_ESM.xlsx-Fig_7_blotting-Fig_7d

Paper: PMC12423330
